Paper: PMC9547065 (part 2 of 3)
Source: Rummagene, which extracts columns of genes from supplementary tables. Genes are given as human symbols even where the study used another organism, and not in the table's order.

Column: 41467_2022_33427_MOESM6_ESM.xlsx-eQTLs_overlapping_CREs-eGene
Caption: that are potentially relevant for retinal gene regulation, we incorporated 14,859 previously reported retina eQTLs**3**  Supplemental Data 3
Genes (1819): ABAT, ABCA1, ABCA4, ABCA9, ABCC8, ABCD3, ABCF2, ABCF3, ABHD1, ABHD15, ABHD17C, ABLIM1, ABLIM3, ABRACL, ACAA2, ACAD9, ACADS, ACAP1, ACBD4, ACCS, ACKR2, ACO2, ACOT1, ACOT11, ACOT4, ACOX3, ACSF3, ACSL1, ACSL6, ACSS1, ACTC1, ACTL6B, ACTR8, ACVRL1, ADA2, ADAM11, ADAM15, ADAM17, ADAM19, ADAMTS13, ADAMTS5, ADARB1, ADCK2, ADCY5, ADD2, ADD3, ADHFE1, ADI1, ADSS1, AFF3, AFF4, AFMID, AGAP1, AGAP3, AGAP4, AGL, AGPAT3, AGRN, AGT, AIPL1, AK3, AKAP1, AKAP7, AKAP8, AKR7A2, ALDH16A1, ALDH3B1, ALDH7A1, ALDOC, ALG11, ALG9, ALKBH5, ALPK2, ALPL, AMIGO1, AMPD3, ANAPC2, ANK2, ANKH, ANKK1, ANKRD10, ANKRD13C, ANKRD18B, ANKRD27, ANKRD33, ANKRD35, ANKRD50, ANKRD53, ANKRD54, ANKRD9, ANO2, ANO3, ANO7, ANTKMT, AOAH, AOC2, AP1G1, AP1S1, AP2M1, AP3B2, AP4B1, APBA3, APIP, APOL2, AQP5, ARG2, ARHGAP1, ARHGAP12, ARHGAP28, ARHGAP29, ARHGEF10L, ARHGEF12, ARHGEF19, ARL14EP, ARL16, ARL17A, ARL17B, ARL4A, ARL4D, ARL6IP1, ARMC10, ARNT2, ARPIN-AP3S2, ARPP19, ARPP21, ARRDC4, ARSB, ARSI, AS3MT, ASAP2, ASB13, ASCC1, ASF1A, ASGR1, ASL, ASPDH, ASPG, ATG12, ATG16L2, ATG4C, ATIC, ATN1, ATOSA, ATP10D, ATP11B, ATP5MC1, ATP5MC2, ATP5MC3, ATP6V0B, ATP6V0D1, ATP7B, ATP8A1, ATP8B3, ATXN7L3B, AURKC, AXDND1, B3GALNT2, B3GALT5, B3GALT6, B3GAT3, B3GNT2, B3GNT9, B4GALNT4, BACH1, BAG3, BAG5, BAIAP2L1, BAIAP3, BARD1, BCAT1, BCDIN3D, BCL2L11, BCL2L13, BCL2L15, BCL2L2, BDH2, BEST1, BHLHE41, BIN1, BLM, BLMH, BLOC1S6, BMAL1, BMPR1B, BOD1, BOK, BPHL, BRD7, BRICD5, BRPF3, BSPH1, BTBD9, BTF3, BTN2A1, BZW2, C12orf43, C12orf57, C12orf60, C17orf100, C19orf44, C1GALT1, C1GALT1C1L, C1QBP, C1QL2, C1orf198, C20orf96, C2orf15, C2orf68, C2orf72, C5AR1, C5orf22, C6orf132, C7orf33, C9orf40, C9orf72, CAB39L, CABLES1, CABP4, CABP5, CACFD1, CACNA1S, CACNA2D4, CACNB2, CAMK2N1, CAMLG, CAMSAP1, CAMSAP3, CANT1, CAPN2, CAPRIN2, CAPZA2, CARD10, CARMIL1, CASC3, CASD1, CASP2, CASP7, CAST, CAT, CATSPER2, CAV2, CBLB, CBX3, CCDC102B, CCDC110, CCDC136, CCDC138, CCDC15, CCDC157, CCDC163, CCDC18, CCDC40, CCDC57, CCDC6, CCDC69, CCDC8, CCK, CCS, CCT5, CD151, CD24, CD4, CD40, CD47, CD72, CD82, CDC16, CDC25A, CDC37, CDH22, CDKL1, CDKN3, CDO1, CDPF1, CDR2L, CECR2, CELSR2, CEMIP2, CENPV, CEP126, CEP164, CEP95, CERKL, CFAP251, CFAP410, CFAP418, CFAP46, CFAP61, CFAP65, CFAP70, CFAP91, CFAP97, CHAF1A, CHCHD2, CHFR, CHI3L1, CHKB, CHLSN, CHMP6, CHN2, CHODL, CHPT1, CHRNA3, CHRNE, CHST5, CIART, CIB1, CIB2, CIMIP2A, CKAP4, CKS2, CLASP2, CLDN15, CLEC4A, CLEC4F, CLHC1, CLIC4, CLIC5, CLK4, CLMN, CLOCK, CLSTN1, CLSTN3, CLTCL1, CLU, CNGB1, CNGB3, CNIH1, CNKSR1, CNNM4, CNOT8, CNOT9, CNPY1, CNRIP1, CNTROB, COG1, COL11A2, COL1A2, COL25A1, COL4A4, COL6A1, COL6A2, COLEC12, COLGALT2, COPB2, COQ9, CORO1B, CORO1C, COX14, COX20, CPD, CPLX4, CPNE1, CPNE2, CPNE6, CPPED1, CPQ, CPSF2, CPT1C, CPT2, CRACR2B, CRB2, CREBL2, CREG2, CRIM1, CRIPT, CRKL, CROCC, CROT, CRX, CRYBG3, CRYZ, CSF1R, CSNK1E, CSRNP2, CTBS, CTDNEP1, CTDSP1, CTH, CTNNAL1, CTSA, CUEDC1, CWC22, CWC25, CYB561D2, CYB5R1, CYB5R5, CYP27B1, CYP2D6, CYP2E1, CYP2W1, CYP4F12, CYP4V2, CYTH1, CYTH2, CZIB, D2HGDH, DALRD3, DAO, DAP, DCAKD, DCC, DCST1, DCUN1D2, DDOST, DDX1, DDX18, DDX20, DDX21, DDX5, DDX55, DDX56, DDX60, DDX60L, DEF8, DEK, DELE1, DET1, DFFB, DGLUCY, DHFR, DHRS13, DHRS4, DHX15, DIDO1, DIPK1B, DIRAS2, DIS3L, DISP3, DLD, DLG4, DLK2, DMAC2, DMAC2L, DMGDH, DMTN, DNAAF19, DNAAF2, DNAH17, DNAH6, DNAI1, DNAJB1, DNAJB11, DNAJB4, DNAJB5, DNAJC15, DNAJC18, DNAJC24, DNAJC25, DNAJC3, DNAL4, DNM1L, DNMT3B, DNTTIP1, DOC2B, DOCK3, DOCK4, DOCK7, DOT1L, DPAGT1, DPH1, DPH7, DPM2, DPY19L2, DPY19L4, DPYSL3, DPYSL4, DR1, DRC2, DRC5, DRG2, DSCAML1, DSE, DSTYK, DTX3L, DUSP10, DUSP18, DYNC2I1, DYNLL2, DYRK1A, DYRK4, DYSF, DZIP1, E2F1, E2F3, EBAG9, EBLN2, EBPL, ECH1, ECHS1, EED, EEF1AKMT2, EEF1AKMT3, EFCAB13, EFEMP2, EFHB, EFNB3, EFR3A, EFS, EGLN2, EHD4, EIF2A, EIF2AK4, EIF3L, EIF4E1B, EIF4E3, EIF4H, ELFN2, ELMO2, ELMOD1, ELOVL4, ELP3, EMC1, EML1, EML2, EML6, ENDOV, ENKUR, ENOSF1, ENPP4, ENPP5, ENTPD4, ENTPD5, EPB41L2, EPB41L4A, EPDR1, EPPK1, ERCC1, ERICH5, ERO1A, ESF1, ESPN, ESPNL, ESR2, ESRRG, ETFA, ETFBKMT, ETNK2, EXOC6, EXT2, EXTL2, EZH2, F11, F13A1, FABP7, FADS2, FAM107A, FAM111A, FAM13B, FAM149B1, FAM161B, FAM168A, FAM174B, FAM194C, FAM234A, FAM78B, FAM89A, FAM91A1, FANCA, FARP1, FARS2, FASTK, FASTKD4, FAT1, FBL, FBLL1, FBLN7, FBN2, FBP1, FBXL15, FBXO15, FBXO31, FBXO34, FBXO7, FCF1, FCGRT, FCHO1, FES, FGF12, FGFBP3, FGFR3, FGFRL1, FHIP2A, FHIP2B, FHOD1, FILIP1, FKBP11, FKBP14, FKBP3, FKBP5, FLRT2, FNDC9, FNIP2, FNTA, FOXJ3, FRA10AC1, FRAT1, FRMD4A, FRMD4B, FRMPD2, FRRS1, FRY, FSD1L, FUCA1, FURIN, FZD4, GABARAP, GALNT15, GALR1, GALT, GAPVD1, GARNL3, GAS7, GATAD1, GCH1, GDF9, GDI2, GEMIN7, GFAP, GFM1, GGCX, GIGYF1, GLCCI1, GLRX2, GLT8D2, GLYCTK, GMNN, GNAI3, GNAL, GNAT2, GNB2, GNGT1, GOLGA3, GOLGA7B, GOLT1B, GORAB, GPAT4, GPC6, GPD2, GPR146, GPR153, GPR162, GPR63, GPRC5A, GPRIN1, GPSM1, GPX4, GPX7, GRAMD1A, GRAMD1B, GRAMD2B, GRIN2A, GRPEL1, GSDME, GSKIP, GSS, GSTZ1, GTF2A2, GTF2H3, GUCY2D, H6PD, HABP4, HACD1, HACD3, HACD4, HACE1, HADH, HADHB, HAPLN3, HAUS1, HDDC2, HDHD3, HDHD5, HEBP2, HEG1, HENMT1, HEPACAM, HES2, HEXB, HEY1, HFM1, HGS, HHIPL1, HID1, HINFP, HIP1R, HK1, HLCS, HMGA1, HMGXB3, HOOK2, HPCA, HPS4, HPX, HS1BP3, HS6ST1, HSBP1L1, HSD17B12, HSD17B6, HSDL1, HSDL2, HSP90AA1, HTRA1, HVCN1, HYAL1, HYCC1, HYI, ICMT, IFNAR1, IFNGR1, IFNGR2, IFNLR1, IFRD2, IFT122, IFT172, IFT43, IFT57, IGDCC4, IGF1R, IGFL4, IGFLR1, IGSF9, IGSF9B, IKBIP, IL17RC, IL20RA, ILF2, ILK, ILRUN, IMPDH1, IMPG1, INAFM2, INAVA, ING5, INO80E, INPP1, INSIG1, INSYN2A, INTS11, INTS13, IPO13, IQSEC3, IRAG2, IREB2, IRF3, IRGQ, IRX6, IST1, ITGA8, ITGB7, ITM2C, JAG1, JAKMIP3, JMJD6, KALRN, KASH5, KAT6A, KAT8, KBTBD12, KCNA2, KCNC4, KCNG4, KCNH2, KCNIP1, KCNJ12, KCNJ5, KCNMB4, KCNQ1, KCTD21, KDELR3, KDM1B, KDM5B, KDR, KHK, KHNYN, KIAA0319, KIAA0319L, KIAA0408, KIAA1549, KIAA1614, KIAA1958, KIF1A, KIRREL1, KLF16, KLF6, KLHDC1, KLHL14, KLHL26, KLK10, KLKB1, KRABD2, KTN1, KYNU, L3MBTL1, LAMA3, LASP1, LBH, LCA5L, LCMT2, LCNL1, LDAH, LDB1, LEPROT, LGALS12, LGALS3BP, LGALSL, LGI4, LHX2, LIAT1, LIG3, LIN28B, LIN7B, LIN7C, LMCD1, LMO2, LONRF2, LPA, LPCAT1, LPCAT2, LPIN1, LPIN3, LRCH4, LRFN5, LRGUK, LRIT1, LRIT2, LRP1B, LRP2, LRP2BP, LRRC34, LRRK1, LRWD1, LSM10, LSM12, LTA4H, LY75, LYRM2, LYSMD4, MAB21L1, MACROD2, MACROH2A1, MACROH2A2, MAD1L1, MADD, MAEA, MAF1, MAGEF1, MAGI3, MAK, MAL2, MAN2A2, MAP1LC3B, MAP1LC3B2, MAP2K1, MAP2K5, MAP3K10, MAP3K9, MAP6, MAPK1, MAPK12, MAPK9, MAPKAPK2, MAPKAPK5, MARCHF1, MATN2, MBD6, MC1R, MCF2L, MDGA1, ME3, MEA1, MEAK7, MECR, MED10, MED18, MED29, MEF2C, MEGF9, MEIS1, MELTF, METRN, METTL25B, MGME1, MGMT, MGST3, MIA3, MICU3, MIEF1, MIER3, MINDY2, MINPP1, MKNK1, MKRN2, MLXIPL, MMACHC, MMP2, MNT, MOB3B, MOCOS, MOCS1, MOGS, MON1B, MORF4L1, MPHOSPH10, MPHOSPH6, MPP2, MPP7, MREG, MRFAP1L1, MRI1, MRM2, MROH7, MRPL10, MRPL18, MRPL20, MRPL21, MRPL34, MRPL36, MRPL43, MRPL52, MRPL55, MRS2, MSL1, MT1E, MT1X, MTA2, MTARC1, MTBP, MTCL1, MTCL2, MTMR12, MTMR4, MTMR7, MTNAP1, MTOR, MTRR, MTUS1, MVB12B, MX1, MXRA7, MYBBP1A, MYCBPAP, MYH15, MYL5, MYL9, MYO1D, MYO1H, MYO5B, MYO9A, MYRIP, MZT2A, N4BP1, N4BP3, NAA38, NAA40, NAA60, NAAA, NADK2, NADSYN1, NAF1, NAGK, NAP1L5, NAPB, NATD1, NBL1, NBPF1, NBPF8, NCAPD3, NCAPH, NCEH1, NCOA1, NCOR2, NDFIP1, NDNF, NDRG1, NDUFA11, NDUFA2, NDUFA7, NDUFV2, NECTIN1, NEDD4L, NEIL2, NEK7, NELFB, NELL2, NEMP1, NENF, NETO1, NEURL1, NEUROD1, NFASC, NFAT5, NFATC3, NFIA, NFRKB, NGFR, NHLRC3, NIPAL1, NIT2, NKAIN4, NKPD1, NKTR, NLRX1, NME5, NME7, NME9, NMNAT3, NMUR1, NOL4L, NOS2, NPDC1, NPHS1, NPIPB6, NPR3, NPRL3, NQO2, NR1I2, NRG4, NSG1, NT5DC3, NTM, NTN5, NTPCR, NUDT19, NUDT2, NUDT7, NUP107, NUP133, NUP58, NXNL1, NXPH4, OAF, OAT, OBSCN, OCEL1, ODAD1, ODAD4, ODF2, OGDHL, OR2L13, OR2L2, ORC5, OSBP, OSBPL11, OSBPL7, OSCP1, OSER1, OXA1L, P2RY1, P3H3, PABPC1L, PABPC4, PACC1, PAFAH2, PAH, PAIP2B, PANK2, PANX1, PAQR3, PAQR4, PAQR9, PARD6B, PARP9, PASK, PATJ, PAX2, PAX8, PCARE, PCBD1, PCBD2, PCBP3, PCBP4, PCCA, PCDHA6, PCDHA8, PCDHB3, PCDHGA10, PCDHGA11, PCGF3, PCK2, PCMTD1, PCNP, PCOLCE2, PCSK4, PCYOX1L, PDCD6IP, PDE11A, PDE1C, PDE2A, PDE6D, PDE9A, PDGFRL, PDIA2, PDS5A, PDS5B, PEBP1, PEBP4, PEPD, PET100, PEX14, PEX5, PEX6, PEX7, PFKP, PGA4, PGAM5, PGAP1, PGAP3, PGBD5, PGP, PGPEP1, PGR, PHC2, PHF5A, PHLPP1, PHTF1, PHYH, PI4K2B, PIANP, PIEZO1, PIGH, PIGS, PIGU, PIGV, PIK3C2B, PIK3R3, PIM1, PIM3, PIP4K2C, PIP5K1A, PITRM1, PIWIL2, PIWIL4, PKD2, PKDCC, PKP1, PKP4, PLA2G12A, PLA2G4B, PLA2G4C, PLEKHA2, PLEKHA6, PLEKHA8, PLIN1, PLPP2, PLXDC1, PLXDC2, PLXND1, PMS2, PNMA1, PNMA8A, PNPLA2, PNPLA7, PODN, POGK, POGLUT3, POLD2, POLE4, POLK, POLM, POLR2C, POLR2H, POLR3H, POP5, POR, POU2F1, POU6F1, PPARA, PPARGC1B, PPCDC, PPEF2, PPIC, PPIL3, PPIL6, PPM1H, PPP1R13B, PPP1R21, PPP2R1B, PPP2R2B, PPP2R2C, PPP3CC, PPP3R1, PPP4C, PPP5C, PPP6C, PRCD, PRELID1, PRELID3B, PRIM1, PRIMPOL, PRKAA2, PRKAB1, PRKCD, PRKCQ, PRKCSH, PRKCZ, PRKD3, PRMT1, PRNP, PROCA1, PROM1, PRPF19, PRPF6, PRPH2, PRR14L, PRR36, PRR5L, PRXL2A, PSAP, PSD3, PSIP1, PSKH2, PSMB5, PSMB7, PSMC2, PSME2, PSMG4, PSRC1, PTGFRN, PTGIS, PTGR3, PTK2, PTN, PTPN12, PTPN13, PTPN9, PTPRD, PTPRT, PTRH1, PURB, PXDN, PYCR2, PYGB, PYGL, PYROXD1, QPCT, QRSL1, QSOX2, QTGAL, RAB11FIP4, RAB15, RAB20, RAB24, RAB28, RAB38, RAB3IP, RAB7A, RAB8B, RAD54L2, RAI14, RALGPS2, RAMP2, RANGAP1, RANGRF, RAP2B, RARRES1, RARS2, RASA3, RASA4, RASA4B, RASGRP1, RASL10A, RAX, RBBP5, RBBP8, RBM23, RBM43, RBM6, RBM8A, RBSN, RCCD1, RCN3, RCVRN, RD3, RDH11, RDH12, RECQL4, RECQL5, REEP2, RESF1, REXO1, REXO4, RFK, RGL3, RGPD8, RGR, RGS11, RGS12, RGS22, RGS9BP, RHBDL1, RHOBTB1, RHOBTB3, RHOD, RHOF, RHOU, RIBC2, RICTOR, RINL, RIPK1, RIPK2, RIPK4, RMDN2, RMP64, RNASE3, RNASEH2C, RNF149, RNF187, RNF25, RNF8, ROGDI, RP1L1, RPGRIP1, RPL10A, RPL22, RPL28, RPL30, RPL36AL, RPS13, RPS23, RPS26, RPS3, RPS5, RRS1, RSAD1, RSL24D1, RSPH10B2, RSPH14, RSPH4A, RSU1, RTN4, RTN4RL1, RWDD2B, RWDD3, SAAL1, SALL4, SANBR, SASH1, SATB1, SAV1, SBNO2, SCAMP5, SCD5, SCN2B, SCRG1, SDC2, SDC3, SDC4, SDHA, SEC11C, SEC14L3, SEC22C, SEC31B, SEL1L3, SELENOI, SELENOW, SEMA3E, SEMA4G, SEPTIN10, SEPTIN2, SEPTIN3, SEPTIN9, SERINC5, SERPINA5, SERPINB6, SERPINI1, SESN1, SETD9, SEZ6L2, SF3A2, SFI1, SGMS1, SGPL1, SGSM1, SH2D2A, SH3BP5, SH3BP5L, SH3GL2, SH3GLB2, SH3RF1, SH3TC2, SHISAL1, SHLD1, SHPK, SIRT5, SIX2, SIX3, SKOR1, SKP2, SLC12A4, SLC12A9, SLC17A7, SLC19A3, SLC1A2, SLC1A4, SLC1A7, SLC20A1, SLC22A8, SLC23A2, SLC25A24, SLC25A34, SLC25A38, SLC26A11, SLC26A2, SLC26A5, SLC27A1, SLC27A6, SLC35B2, SLC35E1, SLC35F2, SLC37A1, SLC39A6, SLC40A1, SLC41A3, SLC44A2, SLC45A3, SLC50A1, SLC61A1, SLC66A2, SLC75A1, SLC7A1, SLC7A2, SLC9A8, SLCO3A1, SLF2, SLFN5, SLX4IP, SMIM20, SMPD2, SMPDL3A, SMTN, SNAP25, SNN, SNRPE, SNRPF, SNTB2, SNX15, SNX18, SNX25, SNX32, SOCS4, SOWAHA, SOX15, SPAAR, SPAG7, SPATA20, SPATA24, SPATA4, SPATA6, SPATS2L, SPIRE2, SPMIP5, SPMIP8, SPON1, SPRY1, SPTBN1, SPX, SRBD1, SREK1IP1, SRL, SRR, SRRT, SSC5D, ST3GAL3, ST3GAL4, ST6GALNAC2, ST8SIA3, STAB1, STARD10, STARD4, STARD5, STAT6, STC2, STEAP2, STK39, STK4, STN1, STOML1, STOX1, STPG1, STRC, STRN4, STX4, STXBP4, STXBP5, STXBP5L, SUDS3, SUOX, SUPV3L1, SURF1, SUSD3, SUSD5, SVOP, SYCE1L, SYNDIG1L, SYNE3, SYT4, SYT5, SYT6, SZT2, TAB1, TADA2B, TAF10, TAF13, TAFA5, TANC2, TAPT1, TARBP2, TASOR2, TAT, TBC1D2, TBC1D20, TBC1D30, TBC1D31, TBC1D9B, TBCD, TBPL1, TBX6, TC2N, TCFL5, TCOF1, TCP11L2, TCTN3, TDP1, TDRD5, TDRD9, TEAD3, TENT4A, TEP1, TEX261, TFPI2, TGFB3, TGOLN2, THBS3, THG1L, THNSL2, THUMPD3, THY1, TIGD2, TIGD4, TIGIT, TIMM13, TIRAP, TJP2, TK2, TKT, TLCD3A, TLCD4, TLE2, TLE6, TLR5, TM2D2, TMCC2, TMED3, TMED4, TMEM106A, TMEM108, TMEM109, TMEM121B, TMEM126A, TMEM126B, TMEM128, TMEM132B, TMEM132C, TMEM143, TMEM151A, TMEM17, TMEM176A, TMEM18, TMEM185B, TMEM229B, TMEM243, TMEM244, TMEM245, TMEM25, TMEM258, TMEM259, TMEM50B, TMEM63B, TMEM80, TMEM8B, TMEM9B, TMIE, TMPO, TMX2, TNFAIP2, TNFAIP3, TNFRSF13C, TNFRSF19, TNFRSF21, TNFSF13, TNIK, TNIP1, TNPO1, TNS2, TOM1L1, TOP3A, TOR1AIP1, TPD52, TPI1, TPMT, TPPP3, TPRG1L, TRAIP, TRAK1, TRAPPC12, TRAPPC2L, TRAPPC3, TRIB2, TRIM22, TRIM5, TRIM52, TRIM62, TRIM66, TRIM67, TRMT11, TRMT9B, TRPT1, TSEN2, TSLIG2, TSNAXIP1, TSPAN14, TSPAN9, TSPYL4, TSTD1, TTC3, TTC38, TTC39C, TTC9, TTF1, TTF2, TTLL11, TTLL12, TTLL4, TTLL6, TUB, TUBA1C, TUBA4A, TUBB6, TUBD1, TUBG2, TULP1, TYMS, TYW2, U2AF1L4, UBE2QL1, UBE2R2, UBE3B, UBN1, UBOX5, UBQLN1, UBR2, UBR3, UBXN2B, UBXN4, UCKL1, UFSP2, UGDH, UMPS, UQCC2, UQCC3, UQCR11, UQCRH, URB1, URI1, UROS, USB1, USE1, USP14, USP16, USP39, USP40, USP44, USP48, USP49, UVSSA, UXS1, VAMP2, VANGL1, VAV2, VAV3, VCP, VIPR1, VIPR2, VLDLR, VMAC, VN1R1, VPS11, VPS26A, VPS28, VPS37C, VPS37D, VRK3, VSTM2A, VSTM5, VSX1, VTI1B, WAC, WARS2, WASF3, WDR17, WDR18, WDR35, WDR36, WDR5B, WDR6, WDR73, WDR83, WDSUB1, WFDC1, WFDC10B, WFIKKN1, WHRN, WIPF2, WIPI1, WLS, WNT10A, WRNIP1, WTAP, WWC1, WWTR1, XPA, XPR1, XRCC2, XRCC5, YBX2, YBX3, YEATS4, YIPF5, YJEFN3, YJU2, YWHAB, ZBED3, ZBTB38, ZBTB49, ZBTB5, ZC3H10, ZC3H12C, ZC3H13, ZC3H7A, ZC3HAV1, ZCWPW1, ZDHHC13, ZDHHC18, ZDHHC2, ZDHHC6, ZFP1, ZFP28, ZFP62, ZFYVE28, ZNF107, ZNF124, ZNF132, ZNF135, ZNF138, ZNF154, ZNF155, ZNF165, ZNF175, ZNF177, ZNF18, ZNF211, ZNF22, ZNF236, ZNF24, ZNF30, ZNF304, ZNF317, ZNF32, ZNF320, ZNF354A, ZNF37A, ZNF385B, ZNF396, ZNF420, ZNF467, ZNF470, ZNF507, ZNF516, ZNF518A, ZNF518B, ZNF521, ZNF527, ZNF548, ZNF549, ZNF554, ZNF559, ZNF580, ZNF587, ZNF597, ZNF609, ZNF624, ZNF638, ZNF654, ZNF665, ZNF667, ZNF669, ZNF670, ZNF682, ZNF69, ZNF713, ZNF726, ZNF75A, ZNF761, ZNF773, ZNF778, ZNF782, ZNF787, ZNF791, ZNF805, ZNF823, ZNF91, ZNHIT1, ZNRF3, ZPR1, ZSCAN21, ZSCAN26, ZWINT, ZZEF1

Column: 41467_2022_33427_MOESM6_ESM.xlsx-eQTLs_overlapping_CREs-eGene_ID
Caption: that are potentially relevant for retinal gene regulation, we incorporated 14,859 previously reported retina eQTLs**3**  Supplemental Data 3
Genes (1828): ABAT, ABCA1, ABCA4, ABCA9, ABCC8, ABCD3, ABCF2, ABCF3, ABHD1, ABHD15, ABHD17C, ABLIM1, ABLIM3, ABRACL, ACAA2, ACAD9, ACADS, ACAP1, ACBD4, ACCS, ACKR2, ACO2, ACOT1, ACOT11, ACOT4, ACOX3, ACSF3, ACSL1, ACSL6, ACSS1, ACTC1, ACTL6B, ACTR8, ACVRL1, ADA2, ADAM11, ADAM15, ADAM17, ADAM19, ADAMTS13, ADAMTS5, ADARB1, ADCK2, ADCY5, ADD2, ADD3, ADHFE1, ADI1, ADSS1, AFF3, AFF4, AFMID, AGAP1, AGAP3, AGAP4, AGL, AGPAT3, AGRN, AGT, AIPL1, AK3, AKAP1, AKAP7, AKAP8, AKR7A2, ALDH16A1, ALDH3B1, ALDH7A1, ALDOC, ALG11, ALG9, ALKBH5, ALPK2, ALPL, AMIGO1, AMPD3, ANAPC2, ANK2, ANKH, ANKK1, ANKRD10, ANKRD13C, ANKRD18B, ANKRD27, ANKRD33, ANKRD35, ANKRD50, ANKRD53, ANKRD54, ANKRD9, ANO2, ANO3, ANO7, ANTKMT, AOAH, AOC2, AP1G1, AP1S1, AP2M1, AP3B2, AP4B1, APBA3, APIP, APOL2, AQP5, ARG2, ARHGAP1, ARHGAP12, ARHGAP28, ARHGAP29, ARHGEF10L, ARHGEF12, ARHGEF19, ARL14EP, ARL16, ARL17A, ARL17B, ARL4A, ARL4D, ARL6IP1, ARMC10, ARNT2, ARPIN-AP3S2, ARPP19, ARPP21, ARRDC4, ARSB, ARSI, AS3MT, ASAP2, ASB13, ASCC1, ASF1A, ASGR1, ASL, ASPDH, ASPG, ATG12, ATG16L2, ATG4C, ATIC, ATN1, ATOSA, ATP10D, ATP11B, ATP5MC1, ATP5MC2, ATP5MC3, ATP6V0B, ATP6V0D1, ATP7B, ATP8A1, ATP8B3, ATXN7L3B, AURKC, AXDND1, B3GALNT2, B3GALT5, B3GALT6, B3GAT3, B3GNT2, B3GNT9, B4GALNT4, BACH1, BAG3, BAG5, BAIAP2L1, BAIAP3, BARD1, BCAT1, BCDIN3D, BCL2L11, BCL2L13, BCL2L15, BCL2L2, BDH2, BEST1, BHLHE41, BIN1, BLM, BLMH, BLOC1S6, BMAL1, BMPR1B, BOD1, BOK, BPHL, BRD7, BRICD5, BRPF3, BSPH1, BTBD9, BTF3, BTN2A1, BZW2, C12orf43, C12orf57, C12orf60, C17orf100, C19orf44, C1GALT1, C1GALT1C1L, C1QBP, C1QL2, C1orf198, C20orf96, C2orf15, C2orf68, C2orf72, C5AR1, C5orf22, C6orf132, C7orf33, C9orf40, C9orf72, CAB39L, CABLES1, CABP4, CABP5, CACFD1, CACNA1S, CACNA2D4, CACNB2, CAMK2N1, CAMLG, CAMSAP1, CAMSAP3, CANT1, CAPN2, CAPRIN2, CAPZA2, CARD10, CARMIL1, CASC3, CASD1, CASP2, CASP7, CAST, CAT, CATSPER2, CAV2, CBLB, CBX3, CCDC102B, CCDC110, CCDC136, CCDC138, CCDC15, CCDC157, CCDC163, CCDC18, CCDC40, CCDC57, CCDC6, CCDC69, CCDC8, CCK, CCS, CCT5, CD151, CD24, CD4, CD40, CD47, CD72, CD82, CDC16, CDC25A, CDC37, CDH22, CDKL1, CDKN3, CDO1, CDPF1, CDR2L, CECR2, CELSR2, CEMIP2, CENPV, CEP126, CEP164, CEP95, CERKL, CFAP251, CFAP410, CFAP418, CFAP46, CFAP61, CFAP65, CFAP70, CFAP91, CFAP97, CHAF1A, CHCHD2, CHFR, CHI3L1, CHKB, CHLSN, CHMP6, CHODL, CHPT1, CHRNA3, CHRNE, CHST5, CIART, CIB1, CIB2, CIMIP2A, CKAP4, CKS2, CLASP2, CLDN15, CLEC4A, CLEC4F, CLHC1, CLIC4, CLIC5, CLK4, CLMN, CLOCK, CLSTN1, CLSTN3, CLTCL1, CLU, CNGB1, CNGB3, CNIH1, CNKSR1, CNNM4, CNOT8, CNOT9, CNPY1, CNRIP1, CNTROB, COG1, COL11A2, COL1A2, COL25A1, COL4A4, COL6A1, COL6A2, COLEC12, COLGALT2, COPB2, COQ9, CORO1B, CORO1C, COX14, COX20, CPD, CPLX4, CPNE1, CPNE2, CPNE6, CPPED1, CPQ, CPSF2, CPT1C, CPT2, CRACR2B, CRB2, CREBL2, CREG2, CRIM1, CRIPT, CRKL, CROCC, CROT, CRX, CRYBG3, CRYZ, CSF1R, CSNK1E, CSRNP2, CTBS, CTDNEP1, CTDSP1, CTH, CTNNAL1, CTSA, CUEDC1, CWC22, CWC25, CYB561D2, CYB5R1, CYB5R5, CYP27B1, CYP2D6, CYP2E1, CYP2W1, CYP4F12, CYP4V2, CYTH1, CYTH2, CZIB, D2HGDH, DALRD3, DAO, DAP, DCAKD, DCC, DCST1, DCUN1D2, DDOST, DDX1, DDX18, DDX20, DDX21, DDX5, DDX55, DDX56, DDX60, DDX60L, DEF8, DEK, DELE1, DET1, DFFB, DGLUCY, DHFR, DHRS13, DHRS4, DHX15, DIDO1, DIPK1B, DIRAS2, DIS3L, DISP3, DLD, DLG4, DLK2, DMAC2, DMAC2L, DMGDH, DMTN, DNAAF19, DNAAF2, DNAH17, DNAH6, DNAI1, DNAJB1, DNAJB11, DNAJB4, DNAJB5, DNAJC15, DNAJC18, DNAJC24, DNAJC25, DNAJC3, DNAL4, DNM1L, DNMT3B, DNTTIP1, DOC2B, DOCK3, DOCK4, DOCK7, DOT1L, DPAGT1, DPH1, DPH7, DPM2, DPY19L2, DPY19L4, DPYSL3, DPYSL4, DR1, DRC2, DRC5, DRG2, DSCAML1, DSE, DSTYK, DTX3L, DUSP10, DUSP18, DYNC2I1, DYNLL2, DYRK1A, DYRK4, DYSF, DZIP1, E2F1, E2F3, EBAG9, EBLN2, EBPL, ECH1, ECHS1, EED, EEF1AKMT2, EEF1AKMT3, EFCAB13, EFEMP2, EFHB, EFNB3, EFR3A, EFS, EGLN2, EHD4, EIF2A, EIF2AK4, EIF3L, EIF4E1B, EIF4E3, EIF4H, ELFN2, ELMO2, ELMOD1, ELOVL4, ELP3, EMC1, EML1, EML2, EML6, ENDOV, ENKUR, ENOSF1, ENPP4, ENPP5, ENTPD4, ENTPD5, EPB41L2, EPB41L4A, EPDR1, EPPK1, ERCC1, ERICH5, ERO1A, ESF1, ESPN, ESPNL, ESR2, ESRRG, ETFA, ETFBKMT, ETNK2, EXOC6, EXT2, EXTL2, EZH2, F11, F13A1, FABP7, FADS2, FAM107A, FAM111A, FAM13B, FAM149B1, FAM161B, FAM168A, FAM174B, FAM194C, FAM234A, FAM78B, FAM89A, FAM91A1, FANCA, FARP1, FARS2, FASTK, FASTKD4, FAT1, FBL, FBLL1, FBLN7, FBN2, FBP1, FBXL15, FBXO15, FBXO31, FBXO34, FBXO7, FCF1, FCGRT, FCHO1, FES, FGF12, FGFBP3, FGFR3, FGFRL1, FHIP2A, FHIP2B, FHOD1, FILIP1, FKBP11, FKBP14, FKBP3, FKBP5, FLRT2, FNDC9, FNIP2, FNTA, FOXJ3, FRA10AC1, FRAT1, FRMD4A, FRMD4B, FRMPD2, FRRS1, FRY, FSD1L, FUCA1, FURIN, FZD4, GABARAP, GALNT15, GALR1, GALT, GAPVD1, GARNL3, GAS7, GATAD1, GCH1, GDF9, GDI2, GEMIN7, GFAP, GFM1, GGCX, GIGYF1, GLCCI1, GLRX2, GLT8D2, GLYCTK, GMNN, GNAI3, GNAL, GNAT2, GNB2, GNGT1, GOLGA3, GOLGA7B, GOLT1B, GORAB, GPAT4, GPC6, GPD2, GPR146, GPR153, GPR162, GPR63, GPRC5A, GPRIN1, GPSM1, GPX4, GPX7, GRAMD1A, GRAMD1B, GRAMD2B, GRIN2A, GRPEL1, GSDME, GSKIP, GSS, GSTZ1, GTF2A2, GTF2H3, GUCY2D, H2BC7, H6PD, HABP4, HACD1, HACD3, HACD4, HACE1, HADH, HADHB, HAPLN3, HAUS1, HDDC2, HDHD3, HDHD5, HEBP2, HEG1, HENMT1, HEPACAM, HES2, HEXB, HEY1, HFM1, HGS, HHIPL1, HID1, HINFP, HIP1R, HK1, HLCS, HMGA1, HMGXB3, HOOK2, HPCA, HPS4, HPX, HS1BP3, HS6ST1, HSBP1L1, HSD17B12, HSD17B6, HSDL1, HSDL2, HSP90AA1, HTRA1, HVCN1, HYAL1, HYCC1, HYI, ICMT, IFNAR1, IFNGR1, IFNGR2, IFNLR1, IFRD2, IFT122, IFT172, IFT43, IFT57, IGDCC4, IGF1R, IGFL4, IGFLR1, IGSF9, IGSF9B, IKBIP, IL17RC, IL20RA, ILF2, ILK, ILRUN, IMPDH1, IMPG1, INAFM2, INAVA, ING5, INO80E, INPP1, INSIG1, INSYN2A, INTS11, INTS13, IPO13, IQSEC3, IRAG2, IREB2, IRF3, IRGQ, IRX6, IST1, ITGA8, ITGB7, ITM2C, JAG1, JAKMIP3, JMJD6, KALRN, KASH5, KAT6A, KAT8, KBTBD12, KCNA2, KCNC4, KCNG4, KCNH2, KCNIP1, KCNJ12, KCNJ5, KCNMB4, KCNQ1, KCTD21, KDELR3, KDM1B, KDM5B, KDR, KHK, KHNYN, KIAA0319, KIAA0319L, KIAA0408, KIAA1549, KIAA1614, KIAA1958, KIF1A, KIRREL1, KLF16, KLF6, KLHDC1, KLHL14, KLHL26, KLK10, KLKB1, KRABD2, KTN1, KYNU, L3MBTL1, LAMA3, LASP1, LBH, LCA5L, LCMT2, LCNL1, LDAH, LDB1, LEPROT, LGALS12, LGALS3BP, LGALSL, LGI4, LHX2, LIAT1, LIG3, LIN28B, LIN7B, LIN7C, LMCD1, LMO2, LOC122539214, LOC400499, LONRF2, LPA, LPCAT1, LPCAT2, LPIN1, LPIN3, LRCH4, LRFN5, LRGUK, LRIT1, LRIT2, LRP1B, LRP2, LRP2BP, LRRC34, LRRK1, LRWD1, LSM10, LSM12, LTA4H, LY75, LYRM2, LYSMD4, LZTS3, MAB21L1, MACROD2, MACROH2A1, MACROH2A2, MAD1L1, MADD, MAEA, MAF1, MAGEF1, MAGI3, MAK, MAL2, MAN2A2, MAP1LC3B, MAP1LC3B2, MAP2K1, MAP2K5, MAP3K10, MAP3K9, MAP6, MAPK1, MAPK12, MAPK9, MAPKAPK2, MAPKAPK5, MARCHF1, MATN2, MBD6, MC1R, MCF2L, MDGA1, ME3, MEA1, MEAK7, MECR, MED10, MED18, MED29, MEF2C, MEGF9, MEIS1, MELTF, METRN, METTL25B, MGME1, MGMT, MGST3, MIA3, MICU3, MIEF1, MIER3, MINDY2, MINPP1, MKNK1, MKRN2, MLXIPL, MMACHC, MMP2, MNT, MOB3B, MOCOS, MOCS1, MOGS, MON1B, MORF4L1, MPHOSPH10, MPHOSPH6, MPP2, MPP7, MREG, MRFAP1L1, MRI1, MRM2, MROH7, MRPL10, MRPL18, MRPL20, MRPL21, MRPL34, MRPL36, MRPL43, MRPL52, MRPL55, MRS2, MSL1, MT1E, MT1X, MTA2, MTARC1, MTBP, MTCL1, MTCL2, MTMR12, MTMR4, MTMR7, MTNAP1, MTOR, MTRR, MTUS1, MVB12B, MX1, MXRA7, MYBBP1A, MYCBPAP, MYH15, MYL5, MYL9, MYO1D, MYO1H, MYO5B, MYO9A, MYRIP, MZT2A, N4BP1, N4BP3, NAA38, NAA40, NAA60, NAAA, NADK2, NADSYN1, NAF1, NAGK, NAP1L5, NAPB, NATD1, NBPF1, NBPF8, NCAPD3, NCAPH, NCEH1, NCOA1, NCOR2, NDFIP1, NDNF, NDRG1, NDUFA11, NDUFA2, NDUFA7, NDUFV2, NECTIN1, NEDD4L, NEIL2, NEK7, NELFB, NELL2, NEMP1, NENF, NETO1, NEURL1, NEUROD1, NFASC, NFAT5, NFATC3, NFIA, NFRKB, NGFR, NHLRC3, NIPAL1, NIT2, NKAIN4, NKPD1, NKTR, NLRX1, NME5, NME7, NME9, NMNAT3, NMUR1, NOL4L, NOS2, NOTCH2NLA, NPDC1, NPHS1, NPIPB13, NPIPB2, NPIPB6, NPR3, NPRL3, NQO2, NR1I2, NRG4, NSG1, NT5DC3, NTM, NTN5, NTPCR, NUDT19, NUDT2, NUDT7, NUP107, NUP133, NUP58, NXNL1, NXPH4, OAF, OAT, OBSCN, OCEL1, ODAD1, ODAD4, ODF2, OGDHL, OR2L13, OR2L2, ORC5, OSBP, OSBPL11, OSBPL7, OSCP1, OSER1, OXA1L, P2RY1, P3H3, PABPC1L, PABPC4, PACC1, PAFAH2, PAH, PAIP2B, PANK2, PANX1, PAQR3, PAQR4, PAQR9, PARD6B, PARP9, PASK, PATJ, PAX2, PAX8, PCARE, PCBD1, PCBD2, PCBP3, PCBP4, PCCA, PCDHA6, PCDHA8, PCDHB3, PCDHGA10, PCDHGA11, PCGF3, PCK2, PCMTD1, PCNP, PCOLCE2, PCSK4, PCYOX1L, PDCD6IP, PDE11A, PDE1C, PDE2A, PDE6D, PDE9A, PDGFRL, PDIA2, PDS5A, PDS5B, PEBP1, PEBP4, PEPD, PET100, PEX14, PEX5, PEX6, PEX7, PFKP, PGA4, PGAM5, PGAP1, PGAP3, PGBD5, PGP, PGPEP1, PGR, PHC2, PHF5A, PHLPP1, PHTF1, PHYH, PI4K2B, PIANP, PIEZO1, PIGH, PIGS, PIGU, PIGV, PIK3C2B, PIK3R3, PIM1, PIM3, PIP4K2C, PIP5K1A, PITRM1, PIWIL2, PIWIL4, PKD2, PKDCC, PKP1, PKP4, PLA2G12A, PLA2G4B, PLA2G4C, PLEKHA2, PLEKHA6, PLEKHA8, PLIN1, PLPP2, PLXDC1, PLXDC2, PLXND1, PMS2, PNMA1, PNMA8A, PNMA8C, PNPLA2, PNPLA7, PODN, POGK, POGLUT3, POLD2, POLE4, POLK, POLM, POLR2C, POLR2H, POLR3H, POP5, POR, POU2F1, POU6F1, PPARA, PPARGC1B, PPCDC, PPEF2, PPIC, PPIL3, PPIL6, PPM1H, PPP1R13B, PPP1R21, PPP2R1B, PPP2R2B, PPP2R2C, PPP3CC, PPP3R1, PPP4C, PPP5C, PPP6C, PRCD, PRELID1, PRELID3B, PRIM1, PRIMPOL, PRKAA2, PRKAB1, PRKCD, PRKCQ, PRKCSH, PRKCZ, PRKD3, PRMT1, PRNP, PROCA1, PROM1, PRPF19, PRPF6, PRPH2, PRR14L, PRR36, PRR5L, PRXL2A, PSAP, PSD3, PSIP1, PSKH2, PSMB5, PSMB7, PSMC2, PSME2, PSMG4, PSRC1, PTGFRN, PTGIS, PTGR3, PTK2, PTN, PTPN12, PTPN13, PTPN9, PTPRD, PTPRT, PTRH1, PURB, PWWP3A, PXDN, PYCR2, PYGB, PYGL, PYROXD1, QPCT, QRSL1, QSOX2, QTGAL, RAB11FIP4, RAB15, RAB20, RAB24, RAB28, RAB38, RAB3IP, RAB7A, RAB8B, RAD54L2, RAI14, RALGPS2, RAMP2, RANGAP1, RANGRF, RAP2B, RARRES1, RARS2, RASA3, RASA4, RASA4B, RASGRP1, RASL10A, RAX, RBBP5, RBBP8, RBM23, RBM43, RBM6, RBM8A, RBSN, RCCD1, RCN3, RCVRN, RD3, RDH11, RDH12, RECQL4, RECQL5, REELD1, REEP2, RESF1, REXO1, REXO4, RFK, RGL3, RGPD8, RGR, RGS11, RGS12, RGS22, RGS9BP, RHBDL1, RHOBTB1, RHOBTB3, RHOD, RHOF, RHOU, RIBC2, RICTOR, RINL, RIPK1, RIPK2, RIPK4, RMDN2, RMP64, RNASE3, RNASEH2C, RNF149, RNF187, RNF25, RNF8, ROGDI, RP1L1, RPGRIP1, RPL10A, RPL22, RPL28, RPL30, RPL36AL, RPS13, RPS23, RPS26, RPS3, RPS5, RRS1, RSAD1, RSL24D1, RSPH10B2, RSPH14, RSPH4A, RSU1, RTN4, RTN4RL1, RWDD2B, RWDD3, SAAL1, SALL4, SANBR, SASH1, SATB1, SAV1, SBNO2, SCAMP5, SCD5, SCN2B, SCRG1, SDC2, SDC3, SDC4, SDHA, SEC11C, SEC14L3, SEC22C, SEC31B, SEL1L3, SELENOI, SELENOW, SEMA3E, SEMA4G, SEPTIN10, SEPTIN2, SEPTIN3, SEPTIN9, SERINC5, SERPINA5, SERPINB6, SERPINI1, SESN1, SETD9, SEZ6L2, SF3A2, SFI1, SGMS1, SGPL1, SGSM1, SH2D2A, SH3BP5, SH3BP5L, SH3GL2, SH3GLB2, SH3RF1, SH3TC2, SHISAL1, SHLD1, SHPK, SIRT5, SIX2, SIX3, SKOR1, SKP2, SLC12A4, SLC12A9, SLC17A7, SLC19A3, SLC1A2, SLC1A4, SLC1A7, SLC20A1, SLC22A8, SLC23A2, SLC25A24, SLC25A34, SLC25A38, SLC26A11, SLC26A2, SLC26A5, SLC27A1, SLC27A6, SLC35B2, SLC35E1, SLC35F2, SLC37A1, SLC39A6, SLC40A1, SLC41A3, SLC44A2, SLC45A3, SLC50A1, SLC61A1, SLC66A2, SLC75A1, SLC7A1, SLC7A2, SLC9A8, SLCO3A1, SLF2, SLFN5, SLX4IP, SMIM20, SMIM36, SMPD2, SMPDL3A, SMTN, SNAP25, SNN, SNRPE, SNRPF, SNTB2, SNX15, SNX18, SNX25, SNX32, SOCS4, SOWAHA, SOX15, SPAAR, SPAG7, SPATA20, SPATA24, SPATA4, SPATA6, SPATS2L, SPIRE2, SPMIP5, SPMIP8, SPON1, SPRY1, SPTBN1, SPX, SRBD1, SREK1IP1, SRL, SRR, SRRT, SSC5D, ST3GAL3, ST3GAL4, ST6GALNAC2, ST8SIA3, STAB1, STARD10, STARD4, STARD5, STAT6, STC2, STEAP2, STK39, STK4, STN1, STOML1, STOX1, STPG1, STRC, STRN4, STX4, STXBP4, STXBP5, STXBP5L, SUDS3, SUOX, SUPV3L1, SURF1, SUSD3, SUSD5, SVOP, SYCE1L, SYNDIG1L, SYNE3, SYT4, SYT5, SYT6, SZT2, TAB1, TADA2B, TAF10, TAF13, TAFA5, TANC2, TAPT1, TARBP2, TASOR2, TAT, TBC1D2, TBC1D20, TBC1D30, TBC1D31, TBC1D9B, TBCD, TBPL1, TBX6, TC2N, TCFL5, TCOF1, TCP11L2, TCTN3, TDP1, TDRD5, TDRD9, TEAD3, TENT4A, TEP1, TEX261, TFPI2, TGFB3, TGOLN2, THBS3, THG1L, THNSL2, THUMPD3, THY1, TIGD2, TIGD4, TIGIT, TIMM13, TIRAP, TJP2, TK2, TKT, TLCD3A, TLCD4, TLE2, TLE6, TLR5, TM2D2, TMCC2, TMED3, TMED4, TMEM106A, TMEM108, TMEM109, TMEM121B, TMEM126A, TMEM126B, TMEM128, TMEM132B, TMEM132C, TMEM143, TMEM151A, TMEM17, TMEM176A, TMEM18, TMEM185B, TMEM229B, TMEM243, TMEM244, TMEM245, TMEM25, TMEM258, TMEM259, TMEM50B, TMEM63B, TMEM80, TMEM8B, TMEM9B, TMIE, TMPO, TMX2, TNFAIP2, TNFAIP3, TNFRSF13C, TNFRSF19, TNFRSF21, TNFSF13, TNIK, TNIP1, TNPO1, TNS2, TOM1L1, TOP3A, TOR1AIP1, TPD52, TPI1, TPMT, TPPP3, TPRG1L, TRAIP, TRAK1, TRAPPC12, TRAPPC2L, TRAPPC3, TRIB2, TRIM22, TRIM5, TRIM52, TRIM62, TRIM66, TRIM67, TRMT11, TRMT9B, TRPT1, TSEN2, TSLIG2, TSNAXIP1, TSPAN14, TSPAN9, TSPYL4, TSTD1, TTC3, TTC38, TTC39C, TTC9, TTF1, TTF2, TTLL11, TTLL12, TTLL4, TTLL6, TUB, TUBA1C, TUBA4A, TUBB6, TUBD1, TUBG2, TULP1, TYMS, TYW2, U2AF1L4, UBE2QL1, UBE2R2, UBE3B, UBN1, UBOX5, UBQLN1, UBR2, UBR3, UBXN2B, UBXN4, UCKL1, UFSP2, UGDH, UMPS, UQCC2, UQCC3, UQCR11, UQCRH, URB1, URI1, UROS, USB1, USE1, USP14, USP16, USP39, USP40, USP44, USP48, USP49, UVSSA, UXS1, VAMP2, VANGL1, VAV2, VAV3, VCP, VIPR1, VIPR2, VLDLR, VMAC, VN1R1, VPS11, VPS26A, VPS28, VPS37C, VPS37D, VRK3, VSTM2A, VSTM5, VSX1, VTI1B, WAC, WARS2, WASF3, WDR17, WDR18, WDR35, WDR36, WDR5B, WDR6, WDR73, WDR83, WDSUB1, WFDC1, WFDC10B, WFIKKN1, WHRN, WIPF2, WIPI1, WLS, WNT10A, WRNIP1, WTAP, WWC1, WWTR1, XPA, XPR1, XRCC2, XRCC5, YBX2, YBX3, YEATS4, YIPF5, YJEFN3, YJU2, YWHAB, ZBED3, ZBTB38, ZBTB49, ZBTB5, ZC3H10, ZC3H12C, ZC3H13, ZC3H7A, ZC3HAV1, ZCWPW1, ZDHHC13, ZDHHC18, ZDHHC2, ZDHHC6, ZFP1, ZFP28, ZFP62, ZFYVE28, ZNF107, ZNF124, ZNF132, ZNF135, ZNF138, ZNF154, ZNF155, ZNF165, ZNF175, ZNF177, ZNF18, ZNF211, ZNF22, ZNF236, ZNF24, ZNF30, ZNF304, ZNF317, ZNF32, ZNF320, ZNF354A, ZNF37A, ZNF385B, ZNF396, ZNF420, ZNF467, ZNF470, ZNF507, ZNF516, ZNF518A, ZNF518B, ZNF521, ZNF527, ZNF548, ZNF549, ZNF554, ZNF559, ZNF580, ZNF587, ZNF597, ZNF609, ZNF624, ZNF638, ZNF654, ZNF665, ZNF667, ZNF669, ZNF670, ZNF682, ZNF69, ZNF713, ZNF726, ZNF75A, ZNF761, ZNF773, ZNF778, ZNF782, ZNF787, ZNF791, ZNF805, ZNF823, ZNF91, ZNHIT1, ZNRF3, ZPR1, ZSCAN21, ZSCAN26, ZWINT, ZZEF1
